Gene lists read by software from the paper's tables and supplementary files (Rummagene). Names were converted to human gene symbols, whatever the organism studied; row order is not kept.

Genes (40): CS, CSNK2A1, CLNS1A, DDB2, PIGP, RCAN1, ENO2, CSTF1, ABCF2, CTRB1, ARF1, ANXA2, F2R, BDNF, CLTA, COX10, CRIP1, CD63, CCN2, CALU, CD24, CYC1, DCN, DAP3, BOK, COL4A6, CRH, ANP32A, ERH, BNIP3L, ALDH1B1, TBCB, CCL13, CD4, CCNG2, CLDN6, CPA2, CFLAR, BST1, DPH1
Column: 97320630013046.nxml--Gene_symbol
Caption: to analyze the codon usage patterns, to predict the expression level of the proteins (**Table 1**)  List and functions of the forty human genes with their accession numbers (http://www.genecards.org/) included in the studyBDNFANP32AARF1ALDH1B1ANXA2ABCF2BNIP3LBOKBST1CALUCPA2CSNK2A1CFLARCD4CD24CD63CCL13CLNS1ACTRB1CSCLTACLDN6CSTF1F2RCOL4A6CTGFCRHCOX10CCNG2CRIP1CYC1TBCBDDB2DAP3DCNDPH1RCAN1PIGPERHENO2

Paper: PMC5463619
